Paper: PMC7454314
Gene lists read by software from the paper's tables and supplementary files (Rummagene). Names were converted to human gene symbols, whatever the organism studied; row order is not kept.

Column: supplementary_file_s2_(degs)_bbaa173.xlsx-Up_Regulated-SARS-CoV
Genes (461): ABL2, ACAA2, ACAP1, ACTN2, ADAMTS1, ADAMTS10, ADARB1, ADGRD2, AHI1, AJM1, AKAP5, AKIP1, AKT2, ALDH1B1, AMOTL2, ANGPTL4, ANKRD10, ANKRD13B, ANKRD2, APOBEC3G, ARAP1, AREG, ARHGAP23, ARHGAP33, ARHGEF17, ARL4D, ARMC9, ARVCF, ATE1, ATF3, ATP2A2, AVIL, BAMBI, BARHL1, BBC3, BBOF1, BCL6, BHLHE40, BHLHE41, BLOC1S3, BMP2, BOLA2, BRAF, BTAF1, BTBD6, BTG2, C1QTNF3, C6orf47, CABP4, CARD14, CASTOR2, CATSPERH, CCDC152, CCDC85B, CCL2, CCL20, CCL22, CCN1, CCNI, CCNL1, CD74, CDC42EP4, CDX2, CEBPB, CEBPD, CEP85L, CFAP410, CGB1, CHAC1, CHD2, CIART, CIMAP1B, CLDN6, CLK4, CLSTN3, CMBL, CNPY4, CNTROB, COL27A1, COL7A1, COQ8B, CPEB3, CRYBB3, CSRNP1, CTF1, CXCL10, CXCL8, CXCR3, CYP11B2, CYP4F12, DDIT3, DDX54, DERL3, DHRS2, DIO2, DLG4, DNAH1, DNAJB5, DUOXA2, DUSP1, DUSP16, DUSP6, DUX4, EFCAB13, EGR1, EGR3, EGR4, EIF4A2, ELAVL3, ELF3, ELK4, ELMOD2, EMX1, ENGASE, EPC1, EPHB4, EPN1, EPOP, ERRFI1, ESRP2, ESRRA, ETV4, EVX1, FABP3, FAM131C, FAM13A, FAM181B, FBXW7, FILIP1L, FLRT3, FMN2, FMNL3, FMO5, FOLR2, FOS, FOSB, FOXC2, FOXD4, FOXD4L1, FOXO1, FOXO3, FOXO4, FOXP3, FUT7, FZD2, GADD45A, GADD45B, GALNT8, GAS1, GDF15, GLI3, GLP1R, GNAO1, GOSR2, GPR162, GRIK2, GRIK5, GRIP2, GSTM3, GUCA2A, HAGHL, HAUS2, HBEGF, HIVEP1, HIVEP2, HMX1, HNRNPA2B1, HOXB9, HSD17B14, HSPA1A, HSPA1B, HSPG2, HTR7, IER2, IER3, IER5, IFIH1, IFIT1, IFIT2, IFNL1, IL11, IL17C, IL1A, IL1RN, IL34, ING1, INHBA, IP6K3, IRF1, IRF2BP2, ISG15, JPH3, JUN, JUNB, JUND, KANSL1, KCNA6, KCNC4, KCNIP3, KCTD5, KDM4B, KDM5B, KDM6B, KLF10, KLF16, KLF4, KLF5, KLF6, KLHDC4, KMT5C, KPLCE, L3MBTL1, LAD1, LARP1, LASP1NB, LDB1, LDB3, LGI4, LHB, LIF, LILRB3, LINGO1, LOC400499, LRATD1, LRCH4, LTB4R, LUC7L3, MAFG, MAN2A2, MAP3K14, MAP6D1, MAPK12, MAPK8IP2, MAPK8IP3, MAPRE3, MARK4, MC1R, MCL1, MEAK7, MED26, MFNG, MICALL2, MLLT10, MLLT6, MMP14, MORN1, MOSMO, MRTFB, MSL2, MXD1, MYC, MYCN, MYL10, MYL6, MYLIP, MYO1C, MYOG, NACC1, NDUFS8, NECTIN1, NEDD9, NEU3, NEURL3, NFAT5, NFATC3, NFIL3, NFKB1, NFKBIA, NFKBIZ, NLRP12, NOCT, NOP53, NR1D1, NUAK2, NXPH4, OGA, OGFR, OTUB1, OTUD1, P2RX2, PARP10, PBX2, PCGF2, PDCD6, PDE3A, PDE4C, PDGFB, PDIA2, PDLIM7, PER2, PFKFB3, PHLDA1, PI16, PIK3CD, PIM3, PLA2G4F, PLAC9, PLD2, PLEKHA4, PLEKHA5, PLEKHB1, PLEKHG5, PLSCR3, PML, PNO1, PNPLA2, POLR2J2, POM121L12, PPAN, PPAN-P2RY11, PPIA, PPM1D, PPP1R15A, PPP1R3B, PPP4R3A, PSD, PTAFR, PTCH1, PTCRA, PTP4A3, PTX3, PWWP2B, PXDC1, RAB29, RAB3D, RARG, RASL10B, RCOR2, REL, RGS2, RHBDD1, RHEB, RNF122, RNF151, RPL13A, RPL18, RPL38, RPP25, RSRC2, RUNX1, S1PR2, SAA1, SAA2, SAA2-SAA4, SAP30L, SBNO2, SEC24A, SEMA7A, SETD1B, SETD5, SEZ6L2, SFSWAP, SFXN4, SH2B3, SHARPIN, SHROOM4, SIK1, SLC11A1, SLC22A17, SLC25A35, SLC2A9, SLC39A8, SLC6A2, SLC6A20, SMG1, SMOX, SNPH, SNX15, SOCS3, SPAG8, SPEN, SPIN2A, SPN, SPOCK2, SPRED3, SPRY2, SQSTM1, SRCAP, SRD5A2, SRRM3, SRSF1, SSC4D, ST3GAL3, SYT7, SZT2, TAF1D, TAMALIN, TARP, TBXA2R, TCF15, TCF3, TECTA, TEF, TENT5B, TET3, THRA, THRAP3, THUMPD3, TIGD5, TINCR, TIPARP, TLCD3B, TM6SF2, TMC5, TMED3, TMEM151A, TMPRSS13, TNFAIP3, TNFRSF10C, TNFSF15, TNPO2, TRAF4, TRIM4, TRIM73, TRIM74, TRIM8, TRMT9B, TSC22D1, TSC22D2, TTC38, TTLL9, UBE2J2, UBQLN4, UBTF, UGGT2, UNC5B, UPB1, USP30, VAMP4, VDR, VEGFA, VMP1, VPS37A, VWA3A, WAC, WDR26, WNT8B, WSB1, XPO1, YIF1B, YOD1, ZBTB20, ZBTB43, ZBTB7A, ZC3H12A, ZC3HAV1, ZFP36, ZFP36L2, ZFPM1, ZNF160, ZNF462, ZNF502, ZNF513, ZNF552, ZNF554, ZNF655, ZNF671, ZNF747, ZNF827, ZNFX1, ZSWIM6

Column: supplementary_file_s2_(degs)_bbaa173.xlsx-Up_Regulated-DRA
Genes (167): ABCD3, ACE, ACTR2, AGPAT3, ANP32A, ANP32E, AP1S3, AP2A1, APOB, ARHGAP27, ARID1A, AZIN1, BCL2L1, BMPR2, BRAF, BSG, C1S, CCDC91, CD74, CDC14A, CEL, CERS6, CLEC2D, CLINT1, CLK4, CNOT1, COG3, COL6A1, COPA, COQ8A, CTDSPL2, CTNNA1, CXCL13, CYP1A1, CYP26B1, CYTH3, DAAM1, DAPK3, DDX42, DGAT2, DHX9, DLG1, DNMBP, ELAPOR1, EPB41L2, EPHX1, EPS8L2, ERBB2, ERBB3, ESPL1, ESYT2, EWSR1, EXOC4, F11, F2RL1, FAF1, FBXO38, FCER1A, FOXJ3, FOXP1, GATA4, GGA2, GGNBP2, GNA13, GPRIN3, GSN, GSTT1, H2BC11, HBA1, HBA2, HNF4G, HSP90AB1, IGK, INSR, ITLN1, ITPRID2, IWS1, JMJD1C, KIF22, KLRC1, KLRC2, KLRC3, KLRC4, LARP4B, LMAN1, MAF, MAP3K13, MARF1, MCL1, MCM3AP, MDN1, MFN2, MMP9, MTMR1, MYH11, MYL12A, NDRG2, NFS1, NGEF, NMRK1, NPC1L1, NUMA1, OGDH, PDPR, PIK3C2A, PIP4K2A, PIP5K1A, PLGLB1, PLGLB2, POLDIP3, POLH, PTBP1, PTGER4, PTPRD, RAB30, RAB5C, RAB6A, RAB6D, RAD23B, RBM14, RBMS1, REPIN1, RGS5, RIT1, RXRB, SCAF11, SCD, SEC16B, SEC61A1, SEMA6A, SETD5, SKIC3, SLC19A1, SLC19A3, SLC2A13, SLC39A14, SLC44A4, SLC7A8, SLC9A3, SP1, SRPRA, SRSF5, STEAP3, STX16, THSD4, TLE4, TMEM259, TOX4, TPP1, TRAF4, TRIB1, TRIM3, TRIM31, TUT7, USP33, VAV3, VPS35, WAC, WDR1, YME1L1, YWHAE, ZCCHC7, ZER1, ZFP36L2, ZNF652, ZNF655, ZNF672

Column: supplementary_file_s2_(degs)_bbaa173.xlsx-Up_Regulated-SHOB
Genes (206): ABCC3, ABCC5, ABL2, ACACB, ACADVL, ACCS, ACER3, ACO1, ACSS1, ALDH3A1, ALDH3A2, ALDH3B1, ANKMY1, ANKS1A, ATP1B1, ATP2A2, BBS2, BBX, BIRC7, BNIPL, BPIFA1, BRICD5, C2CD2, C8A, C8B, CALML4, CAPN3, CARD9, CCDC9B, CD74, CES4A, CFB, CHCHD10, CLDN15, CLDN7, COLGALT1, CORO2A, CORO6, CRYGS, CTSB, CUEDC1, CYB5R2, DCSTAMP, DDIAS, DENND2B, DGKQ, DGLUCY, DNAH1, DNASE2B, ECHDC2, EPAS1, EPHX1, ERICH3, ESYT1, EVL, FAM156A, FBP1, FDCSP, FFAR4, FGFR3, FOLR1, FOSB, GGA2, GLDN, GNA11, GNL3L, GPNMB, GRN, GSDMB, GSTT1, HACD3, HDDC2, HIBADH, HK3, IDUA, IGFBP2, IL17RB, INF2, INTS3, ITGAL, JMJD7-PLA2G4B, KAT2A, KCNAB1, KCTD12, KIAA0319L, KIFC2, KMO, LAMA1, LAMA5, LGALS3BP, LRP1, LTA4H, LY6E, LZTR1, MAN2C1, MAP4K1, MAPK8IP3, MARCO, MAT2A, ME3, MICAL1, MLEC, MLPH, MSLN, MSR1, MST1, MTIF2, MUC13, MUC20, MX1, MYB, MYO6, MYOF, MZF1, NCOA7, NFIX, NIPAL3, NKTR, NOL8, NPEPL1, NR4A3, NRBP2, NRDE2, NUDT14, OAS2, PAN2, PARVG, PCED1B, PDE1B, PEX14, PKD2L1, PKDCC, PLA2G15, PLCB2, PNPLA7, PPARG, PRAM1, PROS1, PTK2, PTPRM, RAPGEF3, RASSF4, RDH10, RGS12, RHOT2, RMDN3, RND3, RSRP1, SACK1H, SASH1, SCD, SCO2, SERPING1, SF1, SGSM2, SH3PXD2A, SHROOM3, SHTN1, SIGLEC11, SLC19A3, SLC2A9, SLC46A3, SLC47A1, SLC4A11, SLC67A1, SLCO2B1, SLFN11, SPATA20, SPIN1, SPIRE2, SPN, STAT2, STK11IP, STK36, STK39, SUGP2, SUN1, SYNJ2BP, TAF1C, TAGLN, TARBP1, TCEA3, TCTN1, TFRC, TLR7, TMEM175, TMEM63A, TMEM74B, TNPO2, TPM2, TRIM14, TRIP6, TRPV4, TTC17, TTC3, TUBG2, TXNRD2, UBA7, UPF2, UVSSA, VTCN1, XAF1, ZDHHC8, ZFP3, ZFYVE26, ZNF589

Column: supplementary_file_s2_(degs)_bbaa173.xlsx-Up_Regulated-PNA
Genes (485): ABCA4, ABI2, ACE, ACSL1, ACSM1, ACTN2, ACVR2B, ACVRL1, ADAMTS13, ADAMTS2, ADAMTS5, ADCY1, ADGRG2, ADGRG3, ADH1B, ADM, AIM2, AKR1C2, ALDH1A2, ALPL, ANGPT4, ANKRD22, ANKRD34B, ANKS1B, ANO5, ANXA3, AP3B2, AP5B1, APBB2, APOBR, APOH, APOL4, ARFGAP3, ARG1, ARHGAP11A, ARID1A, ARL5C, ARMCX3, ARMCX4, ARSD, ARSJ, ASL, ASPH, ATF3, ATP1A2, ATP2B3, B3GNT5, BAGE4, BCAT1, BCKDHB, BCL6, BEX1, BICDL2, BIRC5, BMX, BPI, BPY2B, BRDT, BTNL9, BUB1, BZW1, C10orf67, C1QB, C1QC, C3AR1, C7orf33, C7orf57, CA4, CACNA1E, CACNG7, CADPS, CAMK2B, CAMK2N2, CAMKK2, CAMP, CARD18, CASP5, CASP7, CCDC102B, CCDC83, CCNY, CCPG1, CCR2, CCR5, CD177, CD8B, CDC25A, CDC37L1, CDCA2, CDCA3, CDK5RAP2, CDKL5, CDY2A, CEACAM1, CEACAM6, CEACAM8, CENPI, CENPM, CEP170, CGB5, CHDH, CHRM3, CKAP4, CLCC1, CLDN14, CLEC4D, CLEC5A, CLTCL1, COL17A1, COL28A1, COL4A5, COL6A5, COL7A1, CR1, CST8, CTSG, CUX1, CYB5R2, CYP19A1, CYP1B1, CYP2A6, CYSTM1, DCC, DEFA1, DEFA1B, DEFA3, DEFA4, DEFB119, DMD, DNAH14, DNAJC25-GNG10, DOCK4, DPPA5, DYSF, ECI2, EDARADD, EFNA2, EIF4G1, ELANE, EML1, EPHA6, ERI1, ESRRG, EXO1, EYA4, F5, FAM89A, FBXO48, FBXW11, FCAR, FCGR1A, FGD4, FGF12, FHOD3, FKBP7, FMNL3, FOLR3, FOXM1, G0S2, GADD45G, GAGE12F, GAGE12I, GAK, GALNT14, GALNT9, GASK1A, GBP6, GCNT7, GGH, GH2, GHRHR, GIMD1, GJA10, GPALPP1, GPER1, GPR141, GPR63, GPR83, GPR84, GRB10, GTF2H2C_2, GTPBP1, GUCA2B, GYG1, H1-5, H2AC18, H2AC19, H2AC20, H2AC21, H3C15, H3C4, HBE1, HEPACAM, HEPH, HK3, HMGCLL1, HMMR, HOMER3, HORMAD1, HOXC8, HP, HPSE, HR, HS6ST2, HSD11B1, HTRA1, ICAM5, IFI27, IFITM3, IFNK, IGSF3, IL17D, IL18R1, IL1R1, IL22RA2, INAVA, INPP5F, INSL3, INSL6, INTU, IQCF2, IRAK3, ITIH5, ITLN2, KCNB1, KCNC3, KCNE1, KCNG3, KCNJ12, KCNK16, KCNN3, KCNQ2, KCNT2, KCTD16, KIF11, KIF1B, KIF20A, KIRREL2, KLK9, KREMEN1, KRT77, KRTAP27-1, KRTAP9-9, LCE1A, LDHC, LDLRAD3, LGSN, LHX6, LILRA3, LILRA6, LIMK2, LIN7A, LIPN, LMNB1, LMTK1, LONRF3, LRRC27, LRRC70, LTB4R, LTB4R2, LTF, MANSC1, MAP3K20, MAPK14, MARVELD2, MAZ, MCEMP1, MCTP2, MGAM, MIA2, MMP8, MMP9, MNS1, MPO, MS4A4A, MSR1, MTF1, MYBPC3, MYLK3, NAIP, NEDD4, NEIL3, NEUROD2, NEXMIF, NKAIN2, NLRC4, NNAT, NR2E3, NR5A1, NSUN7, NTN3, NTNG2, NUF2, NXF2B, OAS1, OAS3, OGFOD2, OLAH, OLFM4, OLR1, OMG, OPLAH, OPN1MW, OPTC, OR10H5, OR10T2, OR2A7, OR2G3, OR4C16, OR4C46, OR4K15, OR51A7, OR52B2, OR8H1, ORC6, OTOF, OTUD4, OXGR1, PCDH1, PCDH20, PCDHA10, PCDHA3, PCDHGA6, PCOLCE2, PDE10A, PDE11A, PDGFRA, PDZRN4, PFKFB2, PFKFB3, PGK2, PGLYRP1, PGM5, PIK3R1, PIWIL4, PKD1L2, PKD2L1, PKMYT1, PLA2G1B, PLBD1, PLEKHG5, PLP1, PLSCR1, PLSCR2, PNPLA1, POMP, POPDC3, PPARA, PPARG, PPIP5K2, PPP1R3B, PRAMEF1, PRKAR1A, PRM1, PRMT6, PSG4, PSG5, PSG6, PTPN20, QSOX1, RAB36, RAD51C, RASGRF2, RBMS2, RBPMS, RCVRN, RDH12, REG3A, REG3G, RETN, RFX2, RGS9, RNASE1, RNASE2, RNASE3, RPS6KA1, RSPH9, RXFP1, S100A12, S100B, SEC16B, SERPING1, SIGLEC1, SIGLEC16, SIGLEC5, SIPA1L2, SLC13A3, SLC1A1, SLC1A3, SLC22A11, SLC22A4, SLC26A8, SLC27A2, SLC28A2, SLC2A14, SLC39A12, SLC51A, SLC7A4, SLC9A5, SLCO6A1, SLPI, SMIM21, SMN1, SNX24, SOCS3, SOFU1, SOX17, SPACA5, SPAG1, SPAG16, SPATA31A7, SPMIP9, SSX2, ST3GAL4, STH, STK24, SULT1B1, SULT2B1, SVEP1, SYN2, SYNGR2, SYNPO2L, TAGLN3, TAS2R50, TCN2, TDRD9, TEAD4, TECPR2, TFAP2A, TG, TIFAB, TLR5, TM4SF20, TMEM178A, TMEM178B, TMEM232, TMT1B, TNFAIP6, TNFSF11, TPTE, TRIM55, TRIM6, TRIM71, TRPV6, TSBP1, TSN, TSNARE1, TTC24, TTC39A, TUBA8, TULP2, UBC, UGT2A1, UMODL1, UNC45A, UNC79, UPB1, USP17L29, VCX, VNN1, WDR17, WDR62, WDR90, WNK3, WNT4, WNT5A, XCL1, XCR1, XKR5, ZDHHC19, ZFHX4, ZKSCAN7, ZMYND11, ZNF107, ZNF205, ZNF214, ZNF257, ZNF438, ZNF546, ZNF608, ZNF705D, ZNG1A, ZRANB3, ZSCAN23, ZWINT

Column: supplementary_file_s2_(degs)_bbaa173.xlsx-Up_Regulated-SARS
Genes (338): ABCB9, ACSL1, ACTL7B, ACTN1, ADGRL2, ADH6, ADM, AGTR2, ALOX12B, ALOX5, ALPL, ANG, ANKRD2, ANPEP, ANXA3, AP1M2, AQP9, ARG1, AZU1, B4GALT5, BASP1, BCL2A1, BCL3, BCL6, BIK, BIRC5, BMP3, BMX, BPI, C3AR1, C5AR1, CA4, CAMP, CCNB2, CD151, CD177, CD24, CD9, CDA, CDC20, CDHR5, CDK5R2, CEACAM6, CEACAM8, CEBPE, CENPE, CENPF, CHAD, CHI3L1, CHIT1, CKAP4, CLC, CLDN17, CLEC1B, CLEC4E, CLEC5A, CLSPN, CLSTN2, CLU, CMKLR2, COL10A1, COL1A1, CRISP2, CRISP3, CSTA, CTNNAL1, CTSG, CXCL1, CXCL2, CXCR1, CXCR2, CYP27A1, CYP4F12, CYP4F3, DACH1, DDX3Y, DEFA1, DEFA1B, DEFA3, DEFA4, DEPP1, DHRS9, DMTN, DNAH9, DNASE1L2, DSC2, DYSF, EDDM3A, EFNA1, EFS, EGR1, EIF1AY, ELANE, EPAS1, EPB42, F5, FCGR3B, FHL2, FKBP1B, FOLR3, FOXO3, FPR1, FTCD, G0S2, GABRB3, GABRE, GADD45A, GAS7, GCA, GCNT3, GGH, GGTLC2, GINS2, GMPR, GNG10, GP1BA, GPER1, GPR68, GRB10, GRIN2D, GRK4, GSK3B, GSN, GYG1, GYPE, H1-0, H1-2, H1-3, H2AC18, H2AC19, H2AC6, H2AC7, H2AC8, H2BC12L, H2BC21, H2BC3, H2BC5, H2BC9, H3C1, H3C10, H3C11, H3C12, H3C2, H3C3, H3C4, H3C6, H3C7, H3C8, H4C1, H4C11, H4C12, H4C13, H4C14, H4C15, H4C16, H4C2, H4C3, H4C4, H4C5, H4C6, H4C8, H4C9, HAAO, HBA1, HBA2, HBD, HBG1, HBG2, HBQ1, HCAR3, HLX, HP, HTN3, IFNAR2, IGFBP2, IL1R1, IL1R2, IL1RN, IL20RA, IMPA2, INHBA, INSR, IRS2, ITGA2B, ITGAM, ITGB4, KCNA2, KCNH1, KCNJ15, KDM5D, KIF20A, KL, KLF5, LCN2, LILRA2, LILRA3, LRRC3, LTF, LUM, LYL1, MAFG, MAGEA2, MAGEA2B, MAP1B, MAP3K13, MAPK14, MARCO, MBOAT7, MC3R, MEF2D, MGAM, MIA, MMP25, MMP8, MMP9, MPO, MS4A3, MSRA, MSRB1, MSX1, MYL9, MYLK, NAMPT, NCAPG, NCF1, NCF4, NECTIN1, NEK2, NFE2, NFIL3, NFKBIA, NIBAN1, NOTCH3, NPPC, OLR1, ORM1, ORM2, OVOL1, PADI4, PBOV1, PCDHA5, PCOLCE2, PCSK1, PDE6H, PDXK, PFKFB3, PGLYRP1, PHOX2B, PPBP, PPP1R15A, PRM1, PRTN3, PTPN21, PTPRT, PTX3, PYGL, QPCT, QSOX1, RAB13, RAB31, RAD51, RAPSN, RARRES2, REPS2, RETN, RGR, RLBP1, RNASE1, RNASE2, RNASE3, RNF17, RPS4Y1, RRAGD, RRM2, RTN2, RUNDC3A, RYR2, S100A11, S100A12, S100A8, S100A9, S100P, SAGE1, SCD, SCN2B, SERGEF, SIL1, SLC19A1, SLC1A3, SLC22A1, SLC2A3, SLC4A1, SLC6A4, SLC6A8, SLCO4A1, SLPI, SNAI1, SNCA, SPAG8, SPARC, SPEG, SPTB, SSX3, SSX5, SSX7, ST6GALNAC2, ST8SIA5, TACSTD2, TAL1, TALDO1, TBX2, TCN1, TFF3, TGFB1I1, THBS4, TIMP2, TK1, TLR2, TNC, TNF, TNFAIP6, TOP2A, TP53I11, TPM1, TPST1, TREM1, TRIB1, TSPAN12, TST, TXN, TYMS, VNN1, VNN2, VSIG4, WFDC1, WNT1, WNT8B, XK

Column: supplementary_file_s2_(degs)_bbaa173.xlsx-Down_Regulated-SARS-CoV
Genes (704): AASDHPPT, ABCF2, ACO2, ACTB, ACTN1, AGTRAP, AHCY, AK4, AKIRIN2, AKR1C1, AKR1C2, ALDH7A1, ALG13, AMD1, AMMECR1, ANAPC16, ANAPC5, ANAPC7, ANKRD39, ANLN, ANP32A, ANP32E, ANXA1, ANXA11, AP1M2, AP1S1, AP1S3, AP2M1, APC, APEX1, API5, AQP1, ARF4, ARFIP1, ARHGDIA, ARL6IP5, ARMCX2, ARMCX6, ARPC5, ARPP19, ASB2, ASF1A, ASNSD1, ATG5, ATL2, ATP5MC3, ATP5MF, ATP5MG, ATP5MJ, ATP5PD, ATP5PO, ATP6V0D1, ATP6V0E1, ATP6V1C1, AURKA, BANF1, BCAP29, BCAP31, BCAS2, BLVRA, BNIP3, BOP1, BRK1, BUB1, BUB3, C11orf58, C11orf98, C15orf61, C1D, C1QBP, C5orf24, CALM1, CALM2, CALM3, CALR, CAPG, CAPZA2, CAPZB, CARHSP1, CASP2, CAVIN1, CBX3, CCNA2, CCNB1, CCND1, CD164, CD44, CD46, CD47, CD63, CDC123, CDC16, CDC20, CDC42, CDC6, CDCA3, CDCA7, CDCA8, CDH6, CDK1, CDK2, CENPA, CENPN, CENPS-CORT, CENPU, CENPW, CEP63, CFB, CFL1, CHCHD10, CHMP2B, CHURC1, CIB1, CISD1, CKB, CKLF, CKLF-CMTM1, CLDN2, CLIC4, CMPK1, CNBP, CNDP2, CNIH4, CNOT10, CNOT9, COA3, COMMD8, COPB1, COPS5, COPS6, CORO1C, COTL1, COX4I1, COX7A2, CPLX1, CPSF2, CPSF6, CRIP1, CRIP2, CRIPT, CRLS1, CRYAB, CRYZ, CRYZL1, CTBP1, CTDSPL2, CTNNB1, CTSL, CXorf38, DAD1, DCK, DDX1, DDX18, DEPDC7, DFFA, DHFR, DHRS1, DKC1, DLD, DLG2, DLGAP5, DNAJC19, DNER, DONSON, DPP3, DPY19L1, DPY30, DRC8, DSTN, DTL, DTYMK, DUT, DYNLL1, DYNLL2, DYNLT1, DYNLT3, EBNA1BP2, EBPL, EEF1D, EGLN1, EID1, EIF1AX, EIF2S1, EIF2S3, EIF5A, EIF5B, ELAVL1, ELF4, ELOC, EMC7, EML1, ENO1, ENO3, EPB41L1, EPCAM, EPHA7, ERCC6L, ERGIC2, ERH, ERI2, ERO1A, EWSR1, EZH2, FABP5, FAM107B, FAM162A, FAM216A, FARSA, FBXO32, FBXO9, FDPS, FKBP11, FKBP1A, FKBP3, FLVCR1, FMC1, FMC1-LUC7L2, FTL, FUS, G2E3, G3BP1, G3BP2, GALK2, GALNT7, GATC, GATM, GCSH, GEMIN2, GID4, GINS1, GINS4, GJA9, GLRX2, GLRX3, GLT8D1, GMDS, GMNN, GMPS, GNAI1, GNB1, GNG5, GNPDA2, GPD2, GPX1, GSKIP, GSTO1, GTF3C6, H2AZ1, HACD2, HACD3, HAT1, HAUS1, HAUS2, HAUS7, HDAC2, HDGF, HEBP1, HEBP2, HINT3, HIPK2, HIRIP3, HMGB1, HMGB3, HMGN3, HNRNPAB, HNRNPD, HNRNPM, HNRNPR, HNRNPU, HOOK1, HOXB7, HPRT1, HPSE, HS6ST2, HSPA9, HTATSF1, IDH3A, IDH3B, IDH3G, IFT25, IGFBP3, IMMP1L, INHBC, INO80B, IPO5, ISCA1, ISCA2, ITGB1BP1, JPT1, JTB, KDSR, KGD4, KIF20A, KLF13, KPNA2, KPNA3, KPNB1, KRT8, LACTB2, LAP3, LBHD1, LCORL, LDOC1, LEO1, LIAS, LRRC59, LSM3, LSM5, LSM7, LTBP3, LUC7L2, LYAR, LYPD1, LYSET, LYSMD2, LYZ, LZIC, MACROH2A1, MAD2L1, MAGOH, MAGOHB, MAGT1, MAP1B, MAP3K20, MAPK1, MAX, MBD4, MBNL1, MCFD2, MCM5, MCTS1, MCUR1, MDH1, MDP1, MEMO1, MET, MFN2, MGST1, MICOS10, MICOS13, MIS18A, MIX23, MLF1, MMGT1, MND1, MOB1A, MORF4L1, MORF4L2, MPLKIP, MRPL1, MRPL19, MRPL2, MRPL27, MRPL42, MRPL46, MRPL58, MRPS11, MRPS14, MRPS16, MRPS17, MRPS23, MRPS30, MRPS33, MRPS35, MTFR2, MTREX, MYCBP, MYO6, NAA10, NAA15, NAA50, NAPA, NAXE, NCAPG2, NCBP1, NDC80, NDUFA13, NDUFAB1, NDUFB2, NDUFB7, NDUFB8, NEDD8-MDP1, NHP2, NLK, NME1, NME7, NOP16, NPM1, NQO1, NSF, NSFL1C, NSG1, NT5DC1, NUDT3, NUP205, NUP43, NUSAP1, NUTF2, NUTF2P4, OAZ1, OCIAD2, ORMDL2, OST4, OTUB2, P4HB, PA2G4, PABIR2, PAPOLA, PARK7, PARVB, PBDC1, PBRM1, PCBD2, PCCB, PCDH9, PCLAF, PCMT1, PDCD2, PDCL3, PDHB, PDLIM5, PDLIM7, PDSS1, PDZK1IP1, PEBP1, PEX3, PFN1, PGAM1, PGD, PGK1, PGRMC1, PHB1, PHYHIPL, PICALM, PIGF, PIGP, PIN4, PLP2, PLSCR1, PLXDC2, PMPCB, PNN, PNO1, POLE4, POLR2G, PPA2, PPIB, PPID, PPP1R7, PPP2R1A, PPP2R5C, PPP4R2, PQBP1, PRC1, PRDX5, PRIM2, PRKAA1, PRKAB1, PRKAR1A, PRMT5, PROSER1, PRPF3, PRPF38A, PRPS1, PSENEN, PSMA3, PSMA4, PSMA5, PSMB1, PSMB3, PSMB8, PSMC2, PSMD1, PSMD13, PSMD8, PSME2, PSME3, PSMF1, PSMG4, PTDSS1, PTMA, PTPRK, PWP1, RAB27B, RAB28, RAB4A, RAB7A, RABAC1, RABEP2, RABL3, RAD23B, RAN, RANGRF, RBIS, RBM12, RBM14, RBM42, RBM8A, RBPMS, RBX1, RCN2, RDH10, REEP5, RER1, RETREG2, RHOA, RIOK2, RLIG1, RNASET2, RNF128, RNF181, ROMO1, RPA2, RPE, RPL36AL, RPRD1A, RPS19, RTCA, RTN4, RUMY1, RUMY2, RUMY3, RUMY4, RUNX1T1, S100A11, S100A13, SAR1A, SAR1B, SAYSD1, SBDS, SDC2, SDHB, SDHC, SEC11A, SEC22B, SEC23A, SELENOH, SELENOS, SELENOT, SEPTIN11, SEPTIN7, SERBP1, SERPINE2, SERPINI1, SF3A2, SFN, SFT2D1, SFXN1, SGO2, SH3BGRL, SH3BGRL3, SIVA1, SKIC3, SLAIN1, SLC10A3, SLC16A1, SLC16A3, SLC25A11, SLC25A15, SLC25A39, SLC29A1, SLC35F6, SLC39A8, SLC44A4, SLC4A4, SMAD9, SMARCA1, SMARCA4, SMARCA5, SMIM20, SMIM7, SNRNP27, SNRPB, SNRPD2, SNRPE, SNRPG, SNRPN, SNURF, SNX1, SNX2, SOAT1, SPC25, SPINT2, SPP1, SRD5A3, SRM, SRP19, SRP9, SRPRB, SRSF1, SRSF2, SRSF3, SRSF9, SS18, SSB, SSBP1, SSR1, SSR3, ST7, STEAP1, STK26, STK39, STRN, STYX, SUB1, SUCLA2, SUCLG2, SUMO3, SUSD5, SYNCRIP, SYPL1, TAF12, TAF13, TAGLN, TAGLN2, TASOR2, TAX1BP3, TCF4, TEX30, TFAM, TFRC, THOC7, TIMM10, TIMM17A, TIPIN, TK1, TM9SF1, TMBIM4, TMBIM6, TMED10, TMED2, TMEM14A, TMEM14B, TMEM243, TMEM258, TMEM33, TMEM97, TMPO, TMX1, TNFRSF21, TNPO1, TOMM5, TOP2A, TOX4, TPI1, TPM1, TPM3, TPM4, TRA2B, TREX2, TRIM27, TSLIG3B, TSN, TSPAN6, TSR1, TTK, TUBB, TUBB6, TUBG1, TWF1, TXN, TXNDC15, TXNDC17, TXNDC9, U2AF2, UBE2A, UBE2D1, UBE2I, UBE2K, UBE2L3, UBE2M, UBE2N, UBE2S, UBFD1, UBQLN2, UCHL3, UCHL5, UGT8, UMPS, UQCC2, UQCRB, UQCRC1, URI1, USP1, UTP14A, VARS1, VCP, VDAC3, VMA21, VPS35, WDR41, WDR77, YBX3, YIF1A, YWHAE, YWHAH, YWHAQ, ZCCHC10, ZMAT2, ZMYM6, ZNF518A, ZNF593, ZNRD2, ZWILCH

Column: supplementary_file_s2_(degs)_bbaa173.xlsx-Down_Regulated-DRA
Genes (197): ABCG1, ACKR4, ACOT12, ACOT4, ADGRG6, ALDOB, AMIGO1, ANKRD9, ANXA3, APOA1, ARPIN, ATP1B1, ATP1B3, AURKAIP1, B3GNT7, BCL2L2-PABPN1, BLTP2, BRWD3, C1orf21, C6orf132, C6orf141, CACNA2D4, CAPZA2, CC2D1A, CIAPIN1, CKAP4, CLCN5, CLIP1, CPSF1, CRCT1, CRIP1, CST3, CYCS, DCAF16, DDX17, DHTKD1, DISP2, DSG3, DYNC1H1, DYNC2I1, EBP, ELOVL6, EME1, ENAH, EP400, EPB41L1, ETV7, EWSR1, FABP1, FAM120A, FKBP5, FMNL2, FRMD4A, FUT8, GGT6, GLUD1, GNB1L, GNG12, GNL3L, GPR155, GTSE1, HECTD1, HERC4, HNRNPL, HRCT1, HSD11B2, HSPA5, HSPD1, IL1RN, IQCE, ITCH, KCNK10, KIF21A, KIFAP3, KL, KPNA6, LGALS3, LMO4, LMO7, LPP, LRCH3, LRRC37A3, LUZP1, MAGI1, MAVS, MED18, MET, MEX3D, MLH3, MMP28, MOCOS, MST1R, MT-ND6, MT1X, MTA1, MYO10, NLRP2, NPIPA5, NPIPB11, NPIPB3, NPIPB4, NPIPB5, ONECUT2, OSBPL1A, P2RY12, PABPN1, PALLD, PAQR7, PAQR8, PCSK5, PDGFA, PDZD8, PIGM, PIGR, PKIB, PLAAT3, PMP22, PPP1R36, PPP3CA, PRMT6, PSPC1, PURA, RAB14, RABL6, REG1B, RHOD, RITA1, RRBP1, RSKR, RTL10, SATB2, SCAMP1, SCARA5, SDCCAG8, SEC14L2, SERTAD3, SGK1, SIGLEC15, SIK1, SLC13A2, SLC15A1, SLC16A1, SLC16A4, SLC16A5, SLC25A37, SLC29A2, SLC35G1, SLC4A7, SLC5A12, SLC66A1, SLC6A19, SLCO3A1, SLITRK6, SNRNP40, SNX21, SPATA6, SPG7, SPIN3, SPTBN1, SRSF6, SSR3, SSTR1, STEEP1, STT3A, TAP2, TCF3, TEP1, TGFA, THBS1, THNSL2, TLCD2, TMEFF2, TMEM184A, TMEM223, TOMM22, TPPP, TRAK1, TRPM3, TSPAN12, TUBB2A, TYMP, UACA, UBA6, USP2, VMP1, VPS9D1, VSIR, WNK1, ZBED6, ZC3H11A, ZNF329, ZNF420, ZNF585B, ZNF678, ZNF681, ZNF827, ZNF83

Column: supplementary_file_s2_(degs)_bbaa173.xlsx-Down_Regulated-SHOB
Genes (353): ABTB1, ACOT9, ADAM19, ADAM8, ADGRE5, ADGRG3, ADGRG5, ADM, ADORA2A, ADORA3, ALDOC, ALOX12B, ANGPTL4, ANTXR2, AOC1, ARAP3, ARHGAP45, ASAH1, ASPRV1, ATG2A, B3GNT8, BID, BIRC3, BMP6, BTG1, C9orf72, CA4, CAMK1, CARD19, CBFA2T3, CCL1, CCL17, CCL22, CCL24, CCL26, CCL3, CCL4, CCNA1, CCR7, CD1A, CD1B, CD300A, CD300LB, CD48, CD55, CD58, CD63, CDA, CDC42, CDKN1A, CDKN2D, CEACAM1, CEBPE, CHMP2A, CHST15, CHST7, CIDEA, CISH, CKLF, CLC, CLDN14, CLEC4A, CLEC4D, CLEC4E, CMTM2, CMTM6, CNN2, COL8A1, CORO1A, COXFA4L3, CPA3, CPD, CRISPLD2, CRLF2, CRYAB, CSF1, CSF2RA, CSF2RB, CST7, CXCL1, CXCL8, CXCR1, CXCR2, CXCR4, CYFIP2, CYSTM1, CYTIP, DCUN1D3, DDIT3, DDIT4, DNASE1L3, DUSP16, DUSP6, EBI3, EDN1, EIF4E3, ELF1, ELF4, ENTPD1, ETS1, ETS2, F5, FCGR2A, FCGR3B, FFAR2, FFAR3, FGD4, FGL2, FHL3, FLOT1, FNIP1, FPR1, FPR2, FRAT1, FRAT2, FSCN1, FURIN, G0S2, GAB2, GABARAPL2, GADD45B, GAPT, GCLM, GK, GPBP1, GPR132, GPR171, GPR183, GPX3, GRAMD1A, H2AC18, H2AC20, H2AC6, H2BC12, H2BC21, H2BC5, H3-3B, H3-5, HBP1, HCAR1, HCAR2, HCAR3, HDC, HES4, HIP1, HOXA5, ICAM1, ICAM3, IER2, IER3, IFITM1, IFITM2, IL18R1, IL18RAP, IL1R2, IL1RN, IL3RA, IL6R, INPP5A, IRAK2, IRAK3, IRF2BP2, IRS2, ISG20, ITM2B, ITPRIP, JAK1, JARID2, KCNH2, KCNJ15, KLF10, KLF2, KLF9, KRT23, LAMB3, LAMP3, LCP2, LILRA2, LILRA5, LPCAT1, LRG1, LRP10, LTB, LYRM1, MAMLD1, MARCKS, MARCKSL1, MAT2B, MBOAT7, MED28, MFGE8, MGAM, MMP10, MMP12, MOB3A, MSRB1, MTHFS, MUCL1, NAMPT, NBN, NCF1, NCF2, NDRG1, NFIL3, NFKBIZ, NINJ1, NKG7, NLRP3, NOTCH1, NSMAF, NUP98, OLIG1, OLIG2, ORM1, ORM2, OSM, P2RY8, PADI4, PAG1, PDE4B, PDLIM7, PELI1, PELI2, PGLYRP1, PHACTR1, PHC2, PHF20L1, PI3, PIK3R5, PIM1, PIM2, PLAU, PLEK, PLEKHO1, PLK3, PPIF, PPP1R15A, PRG2, PRICKLE1, PRKAG2, PRKCB, PRMT2IP, PROK2, PRR5L, PRR7, PRSS33, PTEN, PTGES, PTP4A3, PTPN7, QPCT, RAB33A, RALB, RASSF2, RASSF5, RELB, RFFL, RFLNB, RFTN1, RGL4, RGS18, RGS2, RIPK2, RIPOR2, RIT1, RMND5A, RNASE1, RNASE6, RNF19B, RP2, RPL10A, RPS17, RPS27A, RUNX3, S100A8, S100A9, S100P, SAMSN1, SEC14L1, SELL, SERPINA1, SERPINB1, SH2D3C, SIGLEC5, SINHCAF, SIPA1L1, SLAMF9, SLC15A4, SLC16A10, SLC3A2, SLC43A2, SLC44A1, SLC7A11, SLC7A5, SMAP2, SMIM29, SMOX, SNN, SNRK, SNX8, SOCS3, SOD2, SP140, SPAG9, SPINK1, SRXN1, ST8SIA4, STX3, TAGAP, TANK, TBC1D7, TES, TFIP11, TFPI, TGM2, TKTL1, TMEM120A, TMEM140, TMEM154, TMEM158, TMEM167B, TMEM38B, TMEM71, TMIGD3, TNFAIP3, TNFAIP6, TNFRSF1B, TNFRSF9, TNFSF14, TNIP1, TPSB2, TPST1, TREM1, TREML2, TRIB1, TRIB3, TSC22D4, TTPAL, TXNRD1, UBALD2, UPB1, USP10, VEGFA, VNN2, VSTM1, WTAP, WWP2, YPEL3, ZDHHC18, ZFAND2A, ZFAND6, ZHX2, ZNF467

Column: supplementary_file_s2_(degs)_bbaa173.xlsx-Down_Regulated-PNA
Genes (415): ABCA5, ABCB1, ABLIM1, ACKR3, ACOT11, ADGRD1, ADGRG1, ADGRG5, ADM5, ADORA3, AFP, AHI1, AK1, ALKAL2, ANKUB1, ANO9, ARK2C, ARL14, ARL4A, ATP5ME, AXIN2, B3GAT1, BAIAP2, BCL2L1, BEGAIN, BEND2, BEX3, BNC1, BNC2, BPIFB2, BTBD3, C1QTNF7, CA5A, CABP5, CACNA2D3, CACNG6, CAMK4, CAPN5, CAPSL, CARNS1, CCDC7, CCL4L1, CCR3, CD160, CD1C, CD200R1, CD244, CD40LG, CD8A, CD8B, CD96, CDH2, CELA2B, CHI3L1, CHSY3, CLC, CLCF1, CLEC4C, CLEC9A, CLIC3, CLRN1, CNTNAP2, COLGALT2, COLQ, CPA3, CRIP2, CRTAC1, CSDC2, CST9, CSTF3, CTSW, CUX2, CXCL8, CXCR5, DCANP1, DCN, DGCR6, DHRS3, DKK3, DLL1, DMAC1, DNAI4, DNAJB7, DNASE1L3, DOCK9, DPH6, DPM2, DPYSL4, DRC2, DRD3, DTX3, DUX3, EEIG1, EFNB1, ELOVL4, ENKUR, ENPP5, ENTPD2, EOMES, EPB41, EPB42, EPHA4, EPHX2, ERBB2, EXTL2, FAIM2, FAM135A, FASLG, FAXDC2, FBXO7, FCER1A, FCGBP, FCRL3, FCRL6, FEZ1, FGFBP2, FHIT, FIGNL2, FKBP6, FLRT1, FMNL3, FOSB, FXYD2, FZD6, GABRA6, GALNT12, GARIN5B, GAS7, GATA2, GATM, GCAT, GGT7, GML, GNA12, GNLY, GOLGA6B, GPM6B, GPR139, GPR18, GPR183, GPR68, GRAP, GRXCR1, GSTM1, GSTM2, GZMB, GZMH, GZMK, GZMM, H2BW1, H3-4, HAGH, HAPLN3, HDC, HEMGN, HGD, HHLA1, HIP1R, HLA-A, HLA-DPB1, HMBS, HOPX, HORMAD2, HPS1, HS3ST1, ID3, IDO1, IGFL1, IKZF2, IL23A, IL24, IL2RB, IL5RA, IL7, ITGB3BP, ITLN1, KCNAB1, KCNG1, KDF1, KIAA1143, KIAA1328, KIR2DS3, KIR3DL1, KIR3DL3, KIR3DS1, KIT, KLC3, KLF12, KLHL3, KLK14, KLRB1, KLRC1, KLRC2, KLRC3, KLRD1, KLRF1, KLRG1, KRT72, KRT73, KRTAP11-1, KRTAP13-3, LBH, LCN8, LGI1, LGR6, LHFPL7, LHX8, LIN7B, LINGO2, LIPM, LLGL2, LPAR4, LRRC26, LRRN3, LTK, LY6D, LY9, LYPD2, MAGED1, MAL2, MAP3K7CL, MAT2B, MATK, MBNL3, ME3, MECOM, MLH3, MMGT1, MMP23B, MMP28, MRGPRG, MS4A1, MS4A2, MTMR8, MTUS1, MXI1, MYBL1, MYBPC2, MYBPH, MYL4, MYOM2, NBL1, NCALD, NCR3, NEK5, NELL2, NFIA, NGDN, NHEJ1, NHLRC3, NKX3-1, NMT2, NMUR1, NOG, NOXA1, NPR2, NRCAM, NSG1, NT5DC1, ODAD4, OLFM1, OLIG2, OPN3, OR10G2, OR13G1, OR2W3, OR4F29, OR51E1, OR5P2, OXNAD1, P2RY10, PACSIN1, PARP15, PASK, PDE7B, PDE9A, PDGFD, PDGFRB, PDZD4, PDZK1IP1, PGBD1, PHEX, PID1, PLA2G7, PLEKHA1, PLEKHF1, PLVAP, PMP22, PMS1, POLL, PPIAL4C, PPP2R2B, PRF1, PRODH, PRPS1L1, PRR20B, PRR5, PRR5L, PRSS23, PRSS33, PTGDR, PTGDR2, PTGDS, PTK7, PTPRM, PVALB, PYHIN1, RCN1, RHOBTB3, RLN2, RNF14, RORA, RORC, RPL3L, RPRM, RSPH6A, RTBDN, RTKN, RTN1, RUNDC3A, S1PR5, SAGE1, SAMD3, SCMH1, SCML1, SCN5A, SEPTIN1, SERPINA10, SERPINF1, SESN3, SH2D1B, SHH, SHISA2, SIGLEC8, SIRAL2, SIRPG, SIRT4, SKAP1, SLC16A10, SLC24A2, SLC26A9, SLC27A5, SLC45A3, SMAD5, SNRPE, SOX2, SPMIP2, SPNS3, SPON2, SPP1, SSMEM1, STRADB, SVOPL, SYTL2, TARP, TBC1D4, TC2N, TCF7, TESC, TEX9, TGM2, THSD7A, TIGIT, TLE2, TMEM161A, TMEM204, TMEM220, TMEM221, TMEM8B, TMIGD2, TMPRSS9, TMSB15B, TNFRSF21, TNFRSF25, TNRC6A, TNRC6C, TOX, TPM2, TPRX1, TRABD2A, TRARG1, TRIM10, TRIM51, TSEN54, TSPAN5, TXK, TYSND1, UBASH3A, UBL4B, USP40, UST, VNN2, VPREB1, VWCE, WDPCP, WDR33, WNT7A, XAGE5, YY2, ZAP70, ZC3H12B, ZCCHC18, ZNF248, ZNF365, ZNF503, ZNF540, ZNF571, ZNF626, ZNF683, ZNF74, ZNF799, ZNF829, ZNF831, ZP4, ZSCAN1

Column: supplementary_file_s2_(degs)_bbaa173.xlsx-Down_Regulated-SARS
Genes (356): AASDHPPT, ABCD2, ABCE1, ABLIM1, ADAM28, ADAMTS1, ADARB1, ADH5, ADPRM, AFF4, AK5, AKAP11, AKR1C3, ALDH5A1, ANK3, ANKH, AP4E1, APBA2, APBB1, ARHGEF3, ARID4A, ARL4C, ARRB1, ASB1, ATM, ATP5F1C, B3GALNT1, B3GNT2, B4GALT6, BACH2, BAG2, BAG5, BCKDHB, BCL11B, BIRC3, BLMH, BLVRA, BMAL1, BMI1, BPY2, BRWD1, BTN3A2, BTN3A3, BUB3, C1QTNF3, C1orf21, C8orf44-SGK3, CACNA2D3, CALM1, CALM2, CALM3, CAPRIN1, CASP2, CASP8AP2, CBLB, CCNT2, CCR6, CCR7, CCT2, CD160, CD164, CD247, CD248, CD28, CD2AP, CD3E, CD3G, CD4, CD40LG, CD7, CD81, CD8B, CD96, CDC14A, CDK10, CDKN1C, CELSR1, CEMIP2, CHD1L, CLDND1, CLEC2D, COLQ, COMMD3-BMI1, CPNE3, CR2, CREBZF, CRIP2, CRTAM, CRY1, CSN1S1, CXCR5, DHRS3, DLG5, DMXL1, DRG2, DYRK2, ECI2, EEA1, EIF1AX, EIF2AK3, EIF2S3, EIF4B, EML4, EPB41, ERAP2, ETS1, EXOC5, F2R, FANCF, FASLG, FASTKD4, FBLN5, FBXO3, FCMR, FCRL2, FKBP2, FKBP5, FLI1, FMR1, GABPA, GALE, GALNT4, GATA3, GMCL1, GNLY, GNS, GPR171, GPR183, GPS1, GRIA4, GZMK, GZMM, HIPK3, HLA-DMA, HLA-DOB, HLTF, HS3ST1, HSF2, HSP90AB1, HSPA8, HSPH1, ID3, IFNA21, IL21R, IL2RB, IL6ST, IL7R, INPP4A, INSM1, IPO7, ISL1, ITGA4, ITGA6, ITK, ITM2A, JUP, KAT6B, KCNA3, KEAP1, KIR2DS5, KIR3DS1, KLHL20, KLRB1, KLRC1, KLRC2, KLRC3, KLRC4, KLRC4-KLRK1, KLRD1, KLRF1, KLRG1, KLRK1, KNG1, KPNA5, KRIT1, LCK, LCN1, LEF1, LGALS2, LIN7C, LMAN1, LPAR6, LTBP3, MAN1C1, MBNL2, MDM4, MED17, MED6, MLLT10, MOCS2, MRTO4, MS4A1, MSH2, MYC, MYOM2, NAP1L2, NAP1L3, NCK1, NCR3, NDUFA5, NELL2, NIF3L1, NLE1, NMD3, NMT2, NNT, NPIPA5, NPIPB3, NPIPB4, NPIPB5, NR1H3, NR3C2, NRP1, NSG1, NT5E, NUDT21, NUP62, NVL, OSGEPL1, PAFAH2, PATJ, PDCD4, PDLIM5, PDP1, PER3, PEX1, PGGT1B, PHC1, PIGN, PILRB, PLA2G7, PLCG1, PLEKHA1, PLPP1, PLXDC1, POC1B-GALNT4, POLM, POU6F1, PPID, PRKACB, PRKCH, PRKRA, PRPF4, PRSS23, PSIP1, PTCH1, PTER, PTPN11, PURA, RAD54B, RALGPS1, RAP2A, RAP2B, RASA2, RASA3, RASA4, RASA4B, RASGRP1, RCAN3, RCN2, RECK, REV3L, REXO4, RIPK1, RNGTT, ROBO3, RRN3, S1PR1, SACS, SAXO6, SCML1, SELENOP, SENP7, SERPINF1, SGK3, SGPP1, SH2D1A, SH2D3A, SIRT1, SIT1, SLAMF7, SLC25A40, SLC4A5, SLC4A7, SLC7A6, SMAD4, SMAD7, SNRPN, SNURF, SNX5, SP4, SPG7, SPIB, SPIN1, SPON2, SRP72, SSR3, STAM2, STAT1, STAT4, SYN3, TBX21, TCEA2, TCERG1, TDRKH, TFAP2C, TH, THEM6, THRAP3, THSD1, TIA1, TIAM1, TKTL1, TMED2, TMEM50B, TMOD3, TMX1, TNFRSF10D, TNFRSF21, TNFRSF25, TNFSF8, TNKS, TPM2, TRA2A, TRAF5, TRMT11, TSPAN4, TSPAN7, TUBGCP3, TXK, UBASH3A, UBE2G2, UTP25, UTRN, VILL, XAF1, XCL1, XCL2, ZBED8, ZBTB6, ZFX, ZFY, ZMAT3, ZNF117, ZNF134, ZNF140, ZNF211, ZNF217, ZNF239, ZNF26, ZNF304, ZNF345, ZNF443, ZNF45, ZNF74, ZNF84

Column: supplementary_file_s4_(pathways)_bbaa173.xlsx-PNA-Genes
Genes (15): ACTN2, ATF3, BCL6, COL7A1, CREB5, GATM, LTB4R, MMGT1, PFKFB3, PLEKHG5, SNRPE, SOCS3, SPP1, TNFRSF21, UPB1

Column: supplementary_file_s4_(pathways)_bbaa173.xlsx-SHOB-Genes
Genes (11): ABL2, ATP2A2, CD63, CD74, CDC42, DNAH1, ELF4, FOSB, PDLIM7, SLC2A9, SPN

Column: supplementary_file_s5_(go)_bbaa173.xlsx-PNA-Genes
Genes (17): ACTN2, ATF3, BCL6, COL7A1, GATM, LTB4R, MMGT1, NSG1, NT5DC1, PFKFB3, PLEKHG5, PPP1R3B, SNRPE, SOCS3, SPP1, TNFRSF21, UPB1

Column: supplementary_file_s5_(go)_bbaa173.xlsx-SHOB-Genes
Genes (13): ABL2, ATP2A2, CD63, CD74, CDC42, CKLF, CRYAB, DNAH1, ELF4, MAPK8IP3, SLC2A9, SPN, TNPO2
